Paper: PMC11417462
Gene lists read by software from the paper's tables and supplementary files (Rummagene). Names were converted to human gene symbols, whatever the organism studied; row order is not kept.

Column: v1.xml-Table_2-Gene_name
Genes (18): C2orf76, C1orf198, GLIS3, NPY, DNAAF11, KHDRBS3, KIAA0319, TMEM14C, DYNLT2, ZFPM2, CDH23, TPD52L1, RGS6, MEGF6, STK39, ALOX5AP, HPSE2, FASTKD4
